Paper: PMC13645052
Source: Rummagene, which extracts columns of genes from supplementary tables. Genes are given as human symbols even where the study used another organism, and not in the table's order.

Column: pone.0358130.s001.docx-4-Gene
Genes (5): ACTC1 DES IGF2 TNNT3 TRIM63

Column: pone.0358130.s001.docx-6-Gene
Genes (18): ACTC1 DDIT4 DES FBXO32 FOXO6 HSP90AA1 HSPA1A HSPA1B IGF2 MTOR MYH13 MYH15 SQSTM1 TNNT3 TPM2 TRIM63 TXNIP VCP

Column: pone.0358130.s002.xlsx-Table_S1_726Genes-Gene_Symbol
Genes (208): ACACA ACTA1 ACTC1 AKT1 AKT2 ALPL ANGPT1 ANGPT2 APOA1 APOB APOE APP BCL6 BDNF BGLAP BRCA1 BRCA2 CAT CCL2 CCL3 CCL4 CCL5 CD28 CD34 CD3D CD3E CD4 CD8A CDH5 CDKN1A CDKN2A COL1A1 CTLA4 CTSK CXCL10 CXCL9 DDIT4 DES DMP1 EPAS1 ERCC1 ERCC2 ERCC3 ERCC4 ERCC5 ESAM FASLG FASN FBXO32 FGF23 FLT1 FLT4 FOXO1 FOXO3 FOXO6 FOXP3 FUS GATA3 GPX1 GPX2 GPX3 GPX4 GSR HDAC4 HIF1A HMGCR HSP90AA1 HSPA1A HSPA5 HTT ICAM1 IFNA1 IFNB1 IFNG IGF1 IGF2 IGFBP3 IL10 IL11 IL12A IL12B IL13 IL15 IL17A IL18 IL1A IL1B IL1RN IL2 IL21 IL22 IL23A IL27 IL3 IL4 IL5 IL6 IL7 IL9 IRF1 IRF2 IRF3 IRF4 IRF5 IRF7 JAG1 JAK1 JAK2 JAK3 KDR KEAP1 LDLR LIPC LIPG LRRK2 MAPT MDM2 MSTN MTOR MYBPC1 MYBPC2 MYBPC3 MYH1 MYH2 MYH3 MYH4 MYH6 MYH7 MYOD1 NEB NFATC1 NFE2L2 NFKB1 NFKB2 NGF NOTCH1 NOTCH2 NRP1 NRP2 NTRK1 NTRK2 PARP1 PARP2 PAX7 PDGFB PECAM1 PHEX PINK1 PLVAP PNPLA2 PRDM1 PRDX1 PRDX2 PRDX3 PSEN1 PSEN2 PTEN RB1 REL RELA RUNX2 SELE SELL SIRT1 SIRT3 SNCA SOD1 SOD2 SOD3 SOST SPP1 STAT1 STAT3 STAT4 STAT5A STAT5B STAT6 TARDBP TBX21 TEK TIE1 TNF TNFRSF11A TNFRSF11B TNFRSF1A TNFSF11 TNNT1 TNNT2 TNNT3 TP53 TPM2 TRAF6 TRIM63 TSC1 TSC2 TXN TXNRD1 VCAM1 VDR VEGFA VEGFB VEGFC XRCC1 XRCC2 XRCC3 XRCC4 XRCC5 XRCC6

Column: pone.0358130.s002.xlsx-Table_S3_18Biomarkers-Gene_Symbol; pone.0358130.s002.xlsx-Table_S4_ValidationMatrix-Gene_Symbol; pone.0358130.s002.xlsx-Table_S5_ClinicalScoring-Gene_Symbol; pone.0358130.s002.xlsx-Table_S9_Conservation-Gene_Symbol; pone.0358130.s002.xlsx-Table_S18_LeaveOneMissionOut-Gene; and 1 more
Genes (18): ACTC1 DDIT4 DES FBXO32 FOXO6 IGF2 MSTN MTOR MYH13 MYH15 MYH4 MYH7 MYLK3 NEB PAX7 TNNT3 TPM2 TRIM63

Column: pone.0358130.s002.xlsx-Table_S2_103Expanded-Gene_Symbol
Genes (103): ABCC9 ACTA1 ACTC1 ACTN2 ACTN3 AKT1 AKT2 ANGPT2 APP ATP1A2 ATP1A3 ATP1A4 BDNF BGLAP BRCA1 CACNA1C CACNA1D CACNA2D2 CAT CCL2 CDKN1A CDKN2A COL1A1 CTSK DDIT4 DES DMD FBXO32 FLT1 FOXO1 FOXO3 FOXO6 GPX1 HDAC4 HIF1A HSPA1A HSPA5 ICAM1 IFNG IGF1 IGF2 IGFBP3 IL1B IL6 JAK2 KCND3 KCNE1 KCNH2 KCNJ2 KDR KEAP1 LRRK2 MAPT MDM2 MSTN MTOR MYBPC1 MYBPC2 MYBPC3 MYH13 MYH15 MYH3 MYH4 MYH6 MYH7 MYLK3 MYOD1 NEB NFE2L2 NFKB1 NTRK2 PARP1 PAX7 PSEN1 PTEN RB1 RUNX2 RYR2 SCN5A SIRT1 SNCA SOD1 SOD2 SOST STAT1 TNF TNFRSF11B TNFSF11 TNNC2 TNNI1 TNNI2 TNNI3 TNNT2 TNNT3 TP53 TPM2 TRIM63 TSC1 TSC2 TTN VCAM1 VEGFA XRCC1

Column: pone.0358130.s002.xlsx-Table_S10_PubBias-Gene_Symbol
Genes (9): ACTC1 IGF2 MYH15 MYH4 MYLK3 PAX7 TNNT3 TPM2 TRIM63

Column: pone.0358130.s002.xlsx-Table_S11_AgingOverlap-Gene_Symbol
Genes (12): ACTC1 DDIT4 DES FBXO32 FOXO6 IGF2 MSTN MYH7 PAX7 TNNT3 TPM2 TRIM63

Column: pone.0358130.s002.xlsx-Table_S15_LeaveOneGeneOut-Excluded_Gene
Genes (17): ACTC1 DDIT4 DES FBXO32 FOXO6 IGF2 MSTN MTOR MYH13 MYH15 MYH4 MYH7 MYLK3 NEB PAX7 TNNT3 TRIM63
